Paper: PMC3701717
Gene lists read by software from the paper's tables and supplementary files (Rummagene). Names were converted to human gene symbols, whatever the organism studied; row order is not kept.

Column: pgen.1003588.s010.doc-0-Unnamed_1
Caption: average fold-changes smaller than 0.5 and greater than 2 compared to vector control, respectively (**Table S1**)  ANRIL target-genes with average down-regulation <0.5 fold compared to vector control (n = 219).(DOC)  Click here for additional data file
Genes (149): RP2, JHY, KLF8, KCNQ4, TRIML2, TMEFF2, TPK1, NSF, APBB2, RSPH4A, ZNF280A, VCX3B, MFAP5, FILIP1, POFUT2, KCTD1, TAF8, GPM6B, HDAC2, RPP30, NUP98, EXOC1, ASPRV1, HLA-DPB1, ZNF83, TGM2, CLEC3A, FOXA3, MAGEB6B, GJB7, COL3A1, FAM90A7, TCAIM, GLYATL1, TCEAL7, PWWP3B, SCIMP, TRIM49, CYP3A5, MANSC1, HLA-DRB5, ZNF625, RUNX1T1, RCAN2, FLCN, DHRS2, KRTAP21-2, SF3A1, NEFM, PHLDA2, MCPH1, PAPPA, HAS2, WDR35, AFMID, SPTBN1, FLRT2, WDR1, RNLS, THEM4, VCX, PSG4, ELSPBP1, AP5Z1, RASD1, PRR16, SAMD9, H3C10, ZKSCAN8, GPRC5A, OR51E2, C1S, STIMATE, CFAP45, SLC30A6, TNFRSF9, DOCK5, ZNF544, DPP3, MAGEB2, CCDC152, BCHE, ARHGAP9, CDC42SE1, HLA-DPA1, LIMK2, KMT2C, ZNF134, ZNF582, TNC, SERPINF1, ZNF331, PKD1L2, SULF1, ANXA1, PLB1, OPHN1, PRR15L, ZNF426, PLIN4, HDAC7, INPP5D, EYA4, DSC2, RGS4, ATP2B4, CXCL8, DTD2, TSGA10, NOS3, H4C15, F8A3, PPIL4, RCAN1, TBC1D2, ZNF519, ABCB1, HLA-DOB, EMP1, TMEM100, PAMR1, MAX, GIP, WT1, FABP6, IRF7, DPH2, CLDN24, CAMK2D, MYOF, NUB1, GEM, THBS2, DCN, BEND6, BMP2K, NLRP11, MYOM1, RAET1L, ARHGAP30, NECTIN4, SPINK1, PIH1D2, ZCCHC12, PGGT1B, RETREG2, IFI44L, CDH10, TUBGCP6

Column: pgen.1003588.s011.doc-0-Unnamed_1
Caption: than 0.5 and greater than 2 compared to vector control, respectively (Table S1 and **Table S2**)  ANRIL target-genes with average up-regulation >2 fold compared to vector control (n = 708).(DOC)  Click here for additional data file
Genes (488): UNC5A, MAL2, RAC1, CDCP1, RFNG, TLE2, DLX1, RASSF9, ITGA8, KCNK2, FIBCD1, IRS4, KRT222, NRTN, OXCT1, NIBAN1, SCARA3, ADSS1, MT1E, RORA, FOXN4, ELP6, LTBR, ECHDC2, IRF6, HSD11B2, FCRL2, HAGHL, MBP, ARMCX4, TP53I11, MGAT4A, GPC3, N4BP2L1, SATB1, LAMA1, ACER2, EPM2AIP1, ZDHHC1, GALNT14, SLC2A10, NCALD, MESP1, MATK, SMARCA1, DMRTA2, ANGPT1, PACSIN1, NME4, H2BC9, PTP4A3, HMGA1, TESMIN, IDNK, BDH1, ST3GAL1, SPA17, PDE8B, ANKRD36, RAP2B, RGS7, MYL5, CHST8, PPP1R1A, ENTREP1, SCMH1, CRAT, RHBDL1, ADAP1, ARTN, WNT3A, TIPE1, SFMBT2, FAM149A, FAAH2, IRF5, PHACTR3, SYNM, KLF15, GNE, SLC5A3, SHISAL1, MLKL, ALDH1L2, SYT9, BEX1, HTRA1, KISS1R, CREM, SARM1, MAP7D2, DECR1, OXGR1, HID1, ABAT, CATSPERG, RYR1, TNFRSF6B, GLDC, RNF144B, RBP7, RFESD, SLC25A29, P4HTM, HOXD9, MACF1, ADGRG2, CEP170, SLC22A4, PPARGC1A, ABCA3, MOB3C, USP44, CACNA2D3, RAB26, SAMD10, GSDMD, DNAH1, SDC1, EPSTI1, DPYSL4, TMCO5A, ARMCX2, PAQR6, DKK3, GSTO2, CCNO, MTARC2, RASL10B, VEGFB, BEND5, TSC22D3, MAGI2, NOXO1, SLC27A2, PNCK, FZD6, GLS2, PDK4, GATA3, KANK1, SGPP2, ANO7, TMEM59L, LEPR, ANKRD16, HOXD1, ZSCAN16, OVOL2, OTUD7A, STXBP2, TOX3, TCEAL3, SORBS2, SLIT3, LATS2, AMT, HSPA2, KLHDC9, PARP14, INAVA, NKX2-1, AGGF1, MPEG1, FMN2, PLPP2, STC1, TFAP2A, CD276, OTX2, WWOX, MT1H, MAP3K15, PHKA2, MFAP2, LGALS3BP, PRKCB, PROM1, PFKFB4, FPR1, PEX26, SLC45A4, GRIK5, SYNC, TAGLN, PRSS53, MAK, MMP11, MEGF6, DIAPH2, B4GALNT4, MTMR7, PRTFDC1, C12orf56, UBOX5, MOCOS, OXR1, FCGRT, THRA, COL4A5, ARHGAP33, PTGER2, MKRN3, MAN1C1, SPOCK1, MEGF8, VANGL2, NRROS, ADORA2A, RLN2, AMH, SERP2, ALDH1A3, MYD88, SMPDL3B, HEXD, LAMA3, MARVELD3, C1QTNF6, BHLHE22, CLDN23, CXCL12, RAB38, CLDND2, DTX3, ERICH5, PLXNB1, PPM1J, EPHX2, WSCD1, ETV5, AMOT, GYPC, STARD4, RUNX3, SOX18, IGSF1, PRAC2, WIPI1, JADE2, MLH1, GRAMD2B, ANKRD7, FAM162B, PPFIA4, MAPK13, MT1G, LPL, TLE6, PARP6, PDGFA, CAMKK2, EPDR1, OXER1, DDR2, LOX, NAV1, NFIC, THAP5, MCOLN3, KIAA1549L, PCLO, GK, ARHGEF25, HYLS1, DLG4, TBX1, GSC, ENO2, IDH2, EGFL7, BMP2, ADAMTS6, FAM181B, DMTN, PLAT, IFITM2, TXNDC2, RASAL2, TRIB3, SYP, H2AC25, LHX8, ABCA2, KRT6B, CXCL16, NPDC1, FAT3, PXDN, CDK11A, ABHD8, PSMD5, EBF2, ZHX1, EPCAM, TFCP2L1, APOA1, SACK1H, MST1, CLIP4, NEDD9, TSHZ2, TMEM170B, TNFRSF25, CDO1, SV2A, BMPER, ZDHHC9, KCTD2, ARNT2, SOX11, ESRRG, ARHGEF5, PDGFD, ACBD4, ANKRD29, PPP6R2, FAM221A, DNM1, FOXA1, MT1F, PSTPIP2, PALM, NOVA1, ADAMTS19, FHOD3, CTNNBIP1, IBSP, CDK18, CEACAM21, RERG, NRG1, CRABP2, SRGAP3, ULK2, PTGR1, MMP23B, GPR161, CCSAP, ADAMTS1, MAPK4, TMEM216, ADAM2, ALDH1A2, PGGHG, CUL9, TAF7L, CCDC89, TEX30, WDR87, FGF20, OSR1, TFAP2C, SLFN12, SOX3, EBAG9, GAA, LIMCH1, CD9, FRYL, ACADVL, PCSK4, CRYL1, SMTNL2, TMEM74B, NFAT5, MAP6, MAF, RBM43, COL7A1, TNFRSF10A, ADGRG6, REC8, NPEPL1, SAMD11, B3GALNT1, HOOK1, NOXA1, TLCD4, FAH, ANKRD20A1, EFEMP1, PDZD4, NDRG1, TMEM154, SPIN3, PLEKHH2, IRX6, SPAG16, DHX9, DDX17, ATG12, MYLK, MAP2, COL6A2, PLIN2, SFRP1, EPHA8, PPP1R9A, CPNE7, PATJ, INA, LSP1, CELF2, PTPRD, ALKAL1, THEM6, KLHL9, LYPD1, ANAPC11, RAC2, PTPN6, GPER1, ETS1, PKNOX2, BEX3, KIAA0040, NT5M, KRT8, LRRC26, AKAP11, HOXA9, MYO5C, SYNGR1, COL6A1, MEGF11, PANX2, TCEA2, FBXO41, DHTKD1, RAMP1, GSAP, MYO3A, TRIB2, LZTS1, ARFIP1, SRR, ICA1, PAQR5, MARVELD2, LRRN2, PRXL2A, SIX2, KHDRBS3, CDH1, MAGEE1, PDIA2, CPQ, CDHR1, LKAAEAR1, GJB2, C1QL4, NANOS3, ZNF462, GPD2, CRACDL, ID4, PCIF1, COL23A1, HHAT, GCNT1, OCIAD2, WRN, PRRX1, SLC17A9, HTATIP2, MYOM2, TYSND1, RHPN1, RIPPLY3, OAS3, DDIT4, NME5, RHBDL3, GLI4, IGIP, C1RL, SPATA20, METTL27, APH1B, CFAP44, MYT1, FBXO6, PPP1R3D, ARHGEF35, THBS3, CADM4, ABHD12B
